Paper: PMC6615755
Source: Rummagene, which extracts columns of genes from supplementary tables. Genes are given as human symbols even where the study used another organism, and not in the table's order.

Column: nihms-1038658.nxml--Somatic_Subtypes
Caption: [30] with researchers eventually settling on the nomenclature developed by the Doenecke lab [18]. **Table 1**  Correlation of nomenclaturesDoenecke [18]H1.1H1.5H1.2H1.3H1.4H1°H1x
Genes (7): H1-3, H1-4, H1-5, H1-10, H1-1, H1-0, H1-2

Column: nihms-1038658.nxml--Unnamed_1
Caption: [30] with researchers eventually settling on the nomenclature developed by the Doenecke lab [18]. **Table 1**  Correlation of nomenclaturesDoenecke [18]H1.1H1.5H1.2H1.3H1.4H1°H1x
Genes (5): H1-4, H1-2, H1-3, H1-5, H1-1
